Paper: PMC7936705
Gene lists read by software from the paper's tables and supplementary files (Rummagene). Names were converted to human gene symbols, whatever the organism studied; row order is not kept.

Column: ott-14-1613.nxml--Gene
Caption: Mb of the human genome in the NextSeq platform (Illumina, San Diego, CA, USA) (**Table 1**)  NGS Results of Gastroscopy Puncture Samples Before and After Anlotinib TherapyBaseBRCA2RB1TP53ATRXKMT2APIK3CAPIK3CBEP300TNFRSF8TNFAIP3CTNNB1CSF1RFAT1PTK2SOX2MYC
Genes (16): ATRX, BRCA2, CSF1R, CTNNB1, EP300, FAT1, KMT2A, MYC, PIK3CA, PIK3CB, PTK2, RB1, SOX2, TNFAIP3, TNFRSF8, TP53
